Gene lists read by software from the paper's tables and supplementary files (Rummagene). Names were converted to human gene symbols, whatever the organism studied; row order is not kept.

Genes (7): NGF, GRIN2B, BDNF, CREB1, MT-CO2, CAMK4, GRIN2A
Column: ijerph-12-04406.nxml--Age
Caption: The summarized results are presented in **Table 1**  Effect of IF-MF exposure during organogenesis period and/or adolescent period on mRNA expression of neurological and immunological biomarkers on in utero exposed male mice and 7-week-old male miceBiomarkerc-FosNR1NR2ANR2BCaMKIVCREB1NGFBDNFIL-1βTNF-αCOX2HO1

Paper: PMC4410255
